Paper: PMC7677254
Source: Rummagene, which extracts columns of genes from supplementary tables. Genes are given as human symbols even where the study used another organism, and not in the table's order.

Column: Data_Sheet_1.xls-Sheet1-symbol
Caption: to epileptic encephalopathy were included in our gene panel; the genes are listed in **Supplementary Material**  Click here for additional data file
Genes (535): ADGRG1, ERLIN2, AFG3L2, SNRPN, POMT1, CACNB4, SYNGAP1, ADK, COQ9, ADSL, PSAT1, ALG3, CACNG2, KCNMA1, NGLY1, COL4A1, ST3GAL5, CACNA1A, SNIP1, EHMT1, RANBP2, FH, SRPX2, APOL4, CASK, CHRNA4, PPOX, TBP, ACTB, PCDH19, GABRB2, MPC1, VRK2, MTRFR, PQBP1, COMT, GCDH, NHLRC1, PHF6, ALG12, COG8, GNPTAB, MTR, CLN6, DMPK, HP, HRAS, ETFA, HNRNPH1, ALG1, LRPPRC, ZDHHC15, GRIN1, INPP5E, RBFOX3, COL18A1, TNK2, NRAS, CPS1, TSC2, ALDH4A1, ABCC2, TUBA1A, EFHC1, CLCNKA, MOGS, ME2, PRICKLE2, AHI1, NR3C1, SLC26A4, BOLA3, KCNB1, ALG8, ABCC8, TREX1, ATRX, RBFOX2, IDH2, NF1, COX14, CLCN2, GBA1, TMEM165, PIGV, ARX, HNF1B, PEX14, HSD17B10, CSTB, EIF2B3, NPC2, GLB1, FLNA, GALNS, SUOX, KCNJ11, BCKDK, SETBP1, DNAJC6, PC, ACOX1, HPD, PIGL, DNASE1, SYP, AMER1, RNASEH2C, ALDH5A1, ATN1, SLC9A6, MAN1B1, KMT2D, KIF11, HAX1, NPHP1, SCN4A, DOCK6, VPS13B, RNASEH2B, CLCN4, SPAST, KRAS, PHGDH, DOCK7, CASR, SCN2A, ARL13B, KCNQ1, IQSEC2, ABAT, NRXN1, NDUFAF1, MAPK10, PAFAH1B1, GLRA1, SMC1A, ALG6, PEX10, HLA-DQA1, PCNT, MAGI2, PLCB1, PEX6, GYS1, L2HGDH, MTOR, ATP1A2, ST3GAL2, PROC, NDN, DRD3, NDUFA11, CPA6, LARGE1, HYAL1, NDUFS8, PTPN11, MOCS3, CHRNA7, RELN, ATP1A3, COG4, TREM2, MFSD8, LBR, ARHGAP31, ATP7A, CYP2R1, TBC1D24, SCO2, ETFDH, SCARB2, NDUFS6, MANBA, SUCLA2, ALDH7A1, ARHGEF9, ETFB, NDUFB3, SHH, EIF2B4, TYROBP, SDHA, CEP152, MECP2, SPTLC2, LIG4, KCNA1, PPT1, ATP13A4, RAF1, PEX7, TACO1, PDHX, TUSC3, FGF8, ATP5F1A, FOXRED1, SGCE, NDUFA2, GAMT, VRK1, ROGDI, HSD17B4, DDOST, PEX12, FKRP, GUSB, GABRB3, ALG11, DBH, SLC19A3, SLC35A2, STRADA, VPS13A, TRPM6, PTPN22, SCN1B, SERPINI1, MLC1, KCNQ2, COG6, SLC25A22, ATPAF2, APP, ACY1, SHOC2, DPM1, WDR45, PNKP, KCNQ3, MAGT1, EIF2B2, CNTNAP2, MDGA2, PEX16, AGA, BCKDHA, IDUA, DOLK, GCSH, SCN9A, CHRNA2, IDS, HDAC4, KIF1A, MOCS2, SLC6A8, BCKDHB, ECM1, CDKL5, ARSA, LIAS, TSEN54, FKTN, SLC16A2, QDPR, DPAGT1, ATP2A2, NEU1, TCF4, EIF2B1, SCN1A, NDUFS1, PSAP, EPM2A, FUCA1, DNAJC5, SAMHD1, C4A, TMEM67, DHCR7, SLC35A1, MBD5, KRIT1, STS, SLC25A15, PLP1, CYB5R3, NDUFAF4, DAOA, COQ2, D2HGDH, GRIN2B, CACNA1H, CDH13, SLC2A1, APOL2, ACADSB, NHS, GRIN2A, NDUFAF5, SPTAN1, COX6B1, FCGR2B, HTT, FASN, PGM1, NOTCH3, XK, PAK3, KCNH5, CDH9, KCNJ10, ATP6AP2, CTNNA3, GNPTG, RBFOX1, PGK1, COG1, LAMA2, CHRNA3, RAB39B, MED12, ADGRV1, DHFR, ZFYVE26, IER3IP1, ARG1, SLC1A3, CTSF, FGFR3, UBE3A, MOCS1, PDHA1, DTNBP1, INS, RNASEH2A, SLC20A2, DDC, PEX2, TSEN34, OPHN1, IFNG, SCN8A, CHRNA5, FASTKD2, SGSH, DCX, PLA2G6, GOSR2, ALG2, FOXP2, MR1, ALG9, GRIA3, PDSS1, AMACR, TMEM70, SURF1, IL6, GFAP, MGAT2, TSEN2, ERBB4, KCTD7, HEXB, OFD1, GABRD, NDUFS7, CHRNB2, ZNF41, CTSA, NDE1, SZT2, MPDU1, SRD5A3, RTN4R, SYNJ1, BTD, EMX2, DBT, CC2D2A, PDSS2, COQ8A, EBP, PRRT2, SYN2, GCK, DISC1, APTX, TUBGCP6, PIGA, CEP290, GABRA1, RFT1, SUMF1, ALG13, AKT1, MCOLN1, PMM2, MMACHC, PRODH, PEX13, CPT1A, HEXA, KCNT1, SLC9A9, GPC3, MTHFR, MPI, PUS1, FOLR1, NDUFA1, COG5, PNPO, FADD, HNRNPU, RYR1, CLCNKB, BRAF, CUL4B, OPA1, COG7, DNM1, SMS, TMEM216, TPP1, RPIA, CTSD, EPHB2, NDUFAF2, POMT2, SOS1, SLC46A1, PNKD, GLUL, KCNJ1, NDUFS4, ELP4, RARS2, SLC35C1, ASPA, NDUFAF3, BANK1, GABRG2, STXBP1, CNTN5, CLN8, CHI3L1, NDUFV2, DPYD, MEF2C, GLDC, DLD, MTRR, MAGI1, NPC1, ATIC, FGD1, GALC, ARSL, EPB41L1, TBX1, LGR4, DAO, SIX3, CPT2, ATXN10, SHANK3, GABBR2, SYN1, PEX3, GNE, KDM5C, SMPD1, NDUFV1, RAB3GAP1, HTR2A, DPM3, RYR3, BSN, DRD2, HGSNAT, NID2, NAGLU, GATM, TWNK, GPHN, PANK2, FOXG1, PTCH1, COX15, DEPDC5, ARSB, LGI1, DGKD, COA5, DIAPH3, PEX1, PEX19, ASAH1, NDUFS3, EVC, RPGRIP1L, EEF1A2, GLRB, CYP2U1, SLC13A5, CLN5, MCPH1, SLC25A19, MAP2K1, MAP2K2, GNS, PAX6, PEX5, PAH, AMT, CHD2, MCCC2, TSC1, POLG, ZEB2, PRICKLE1, NTNG1, BCS1L, SOBP, SLC17A5, B4GALT1, EIF2B5, GABRA6, HFE, LMX1B, PEX26, ARHGEF15, HLA-DQB1, NDUFS2, GLUD1, NUBPL, NEDD4L, POMGNT1, CLN3, GSS
